Paper: PMC1839098
Gene lists read by software from the paper's tables and supplementary files (Rummagene). Names were converted to human gene symbols, whatever the organism studied; row order is not kept.

Column: 1471-2164-8-75.nxml--Gene; 1471-2164-8-75.nxml--Unnamed_0
Caption: than 1 for all but two of the 22 pairs of BPI-like orthologues (Table **4**)  dN/dS ratios (± SE) for the BPI-like protein genesBPIL1BPIL3RYA3RY2G5SPLUNC3PLUNCVEMSGPLPLUNC5
Genes (7): BPIFA1, BPIFA3, BPIFB1, BPIFB2, BPIFB3, BPIFB4, BPIFB6
